Paper: PMC5324049
Gene lists read by software from the paper's tables and supplementary files (Rummagene). Names were converted to human gene symbols, whatever the organism studied; row order is not kept.

Column: srep43139.nxml--Unnamed_0
Caption: eotaxin increased in response to CPI-203 treatment, while G-CSF, CXCL1, MIP-1β, and CCL5 decreased (**Table 1**)  Inflammatory cytokine and chemokine levels in the lungs following CPI-203 treatment in a murine model of Th17-induced allergic airway diseaseIL-1αIL-1βIL-2IL-3IL-4IL-5IL-6IL-9IL-10IL-12p40IL-12p70IL-13IL-17AEOTAXING-CSFGM-CSFIFNγCXCL1MCP-1MIP-1αMIP-1βCCL5TNFα
Genes (12): IL17A, IL5, IL10, CCL2, IL9, CCL5, IL4, IL13, IL6, IL3, IL2, CXCL1
